Paper: PMC11349432
Source: Rummagene, which extracts columns of genes from supplementary tables. Genes are given as human symbols even where the study used another organism, and not in the table's order.

Column: rspb.2024.1068.nxml-Table_1-gene
Genes (7): SLC34A2 SAMD9L MYO5C SEC14L2 RYR2 ADGRF5 LIPG
